Source: Rummagene, which extracts columns of genes from supplementary tables. Genes are given as human symbols even where the study used another organism, and not in the table's order.

Genes (24): PROK1 PRR4 PRND PRL PROC PRUNE2 PRSS8 PROS1 PROCR PRTG PRKRA PSIP1 PRRT3 PSAP PSG1 PRSS22 PRR5 PRSS53 PSCA PRSS2 PSAPL1 PRSS27 PRTN3 PRTFDC1
Column: mmc1.pdf-108-PRKG1

Genes (24): PTEN PSMG4 PSMD1 PTPRB PTGES2 PTPN1 PSMD5 PSMC3 PTH1R PTPN9 PSRC1 PTH PSME2 PTPN6 PSTPIP2 PTK7 PTN PTGDS PTGR1 PSME1 PSPN PSMD9 PSMG3 PTP4A3
Column: mmc1.pdf-109-PSMA1

Genes (24): PTPRN2 PTPRS PXN PTRHD1 PTPRZ1 PTTG1 QSOX1 PZP PTPRK PVALB PTS RAB11FIP3 RAB10 QPCT PTPRF PYY QDPR PTPRR PTX3 PVR PXDNL PTPRH PTPRM PYDC1
Column: mmc1.pdf-110-PTPRC

Genes (24): RANBP1 RABEPK RARRES2 RAD51 RAB33A RANBP2 RAB44 RAB2B RAB37 RAD23B RASA1 RABGAP1L RAB6B RALB RAB6A RALY RAP1A RAPGEF2 RAC3 RABEP1 RAB39B RAB3GAP1 RANGAP1 RARRES1
Column: mmc1.pdf-111-RAB27B

Genes (24): RBP1 RBFOX3 RECK REN RBM17 RBM25 RASSF2 REG3G RBP5 RCC1 REG4 RELB RCOR1 RBP2 REG1B RBM19 RBPMS REG1A RELT REEP4 RBKS REG3A RBPMS2 RBP7
Column: mmc1.pdf-112-RASGRF1

Genes (24): RGCC RGS10 RNASE1 RILP RICTOR RLN1 RNASE10 REXO2 RGMA RNASE6 RGS8 RGL2 RGMB RET RHOC REST RIPK4 RNASE3 RFC4 RIDA RNASE4 RILPL2 RETN RLN2
Column: mmc1.pdf-113-REPS1

Genes (24): ROR1 RPL14 RNF41 RPE RRP15 RNF4 RNF31 RRAS RPGR RNF149 RSPO3 RRM2 ROBO2 RSPO1 RRM2B RP2 RNF43 RNF5 RNF168 ROBO1 RPS10 RPA2 ROBO4 RNASET2
Column: mmc1.pdf-114-RNASEH2A

Genes (24): SART1 S100A13 S100P RTKN2 S100A16 RTN4R C1orf116 SAP18 SAG RWDD1 S100A14 S100A12 S100A11 SAT2 RYR1 RTN4IP1 RUVBL1 SAFB2 S100G S100A4 SAA4 S100A3 SAMD9L SAT1
Column: mmc1.pdf-115-RTBDN

Genes (24): SCP2 SCGN SCRG1 SCGB3A1 SCGB1A1 SCARB1 SCN3B SCN2A SBSN SCARF2 SCG2 SCGB2A2 SCARA5 SCN3A SCAMP3 SCN2B SCARF1 SCLY SCARB2 SCPEP1 SCGB3A2 SCG3 SCN4B SCIN
Column: mmc1.pdf-116-SATB1

Genes (24): SDC4 SDC1 SELENOP SEL1L SEMA7A SELPLG SELL SEMA3F SCT SEMA4D SEPTIN9 SDCCAG8 SEMA4C SEPTIN8 SCRN1 SEPTIN7 SEC31A SEPTIN3 SDHB SDK2 SEMA6C SELP SELE SEMA3G
Column: mmc1.pdf-117-SCRIB

Genes (24): SERPING1 SERPINA12 SERPINA3 SERPINF2 SERPINA7 SERPINA9 SERPINB6 SERPIND1 SERPINA6 SERPINB1 SERPINA11 SERPINE2 SESTD1 SERPINB8 SERPINC1 SERPINA4 SERPINB9 SERPINI2 SERPINF1 SERPINI1 SERPINH1 SERPINA5 SERPINB5 SERPINE1
Column: mmc1.pdf-118-SERPINA1

Genes (24): SH3GL3 SH2D1A SIAE SHD SEZ6L2 SHPK SH2B3 SFTPA1 SH3BGRL2 SEZ6L SFTPD SHC1 SEZ6 SH3GLB2 SHMT1 SFRP1 SHISA5 SHBG SF3B4 SFTPA2 SGSH SHH SH3BP1 SFRP4
Column: mmc1.pdf-119-SETMAR

Genes (24): SLAMF7 SIT1 SIRPA SIGLEC5 SKAP2 SIGLEC10 SKIC2 SLC12A2 SIGLEC9 SLAMF8 SLC13A1 SIGLEC8 SIRT1 SIGLEC6 SIRPB1 SLA2 SLAMF6 SIGLEC15 SIRT2 SIL1 SIRT5 SKAP1 SIGLEC7 SLAMF1
Column: mmc1.pdf-120-SIGLEC1

Genes (24): SLURP1 NHERF2 SLC4A1 SLK SMAD5 SLITRK1 SLC39A14 SLITRK2 SMAD2 SLC51B SLC39A5 SLC44A4 NHERF1 SLC34A3 SLC27A4 SMAD1 SLITRK6 SLC1A4 SMARCA2 SLC28A1 SLIRP SLIT2 SMAD3 SLMAP
Column: mmc1.pdf-121-SLC16A1

Genes (24): SNU13 SNAP29 SNAP25 SNED1 SMS SMPDL3A SNX15 SNCA SMNDC1 SMOC1 SNX2 SMPD3 SNX9 SNAPIN SNX5 SNAP23 SMOC2 SMPD1 SMTN SOD1 SNRPB2 SMPDL3B SNCG SNX18
Column: mmc1.pdf-122-SMC3

Genes (23): SORT1 SORBS1 SPINT3 SOX2 SPINK8 SOST SPINK6 SPINK4 SORCS2 SORD SPINK2 SPAG1 SOWAHA SPINT1 SPART SPINK5 SOD3 SPARCL1 SPINT2 SPARC SPESP1 SOX9 SPINK1
Column: mmc1.pdf-123-SOD2

Genes (24): SPRED2 SPON1 SPP1 SRPK2 ST13 SSC4D SPRING1 SSB ST8SIA1 SSC5D SPTBN2 SPRR1B SSBP1 SSH3 SPON2 SPTLC1 SRP14 ST3GAL1 SPRR3 SRPX ST6GAL1 SPRY2 SRC SSNA1
Column: mmc1.pdf-124-SPOCK1

Genes (24): STX7 STX6 STC1 STX4 STX3 STC2 STAU1 STAM SUGP1 STOML2 STX16 STIP1 STK24 STX8 STEAP4 STAT2 STK11 STAMBP STXBP1 STX5 STAT5B STK4 STXBP3 STX1B
Column: mmc1.pdf-125-STAB2

Genes (24): SUMF1 TACSTD2 TACC3 TAB2 SUSD1 SUSD5 SV2A TALDO1 SWAP70 TAFA5 TANK TAGLN3 SUMF2 SUSD2 TAP1 SYAP1 SULT2A1 TADA3 SULT1A1 SYTL4 SYNGAP1 SUOX SUSD4 SYT1
Column: mmc1.pdf-126-SUGT1

Genes (24): TCP11 TEF TBCB TCN2 TDP1 TCL1B TBL1X TAX1BP1 TBC1D5 TBCC TEK TCOF1 TDRKH TCL1A TARM1 TARS1 TBC1D23 TCN1 TBC1D17 TBR1 TDO2 TCTN3 CRIPTO TBCA
Column: mmc1.pdf-127-TARBP2

Genes (24): TFRC THBS2 CIMIP4 TGFB2 TG TGOLN2 TFAP2A TFF2 TET2 THBD TFPI2 TGFBR2 TGFB1 TGFBR3 THAP12 TGFA TFF1 TGFBR1 TF TFPI TGFBI TEX101 TFF3 TGM2
Column: mmc1.pdf-128-TERF1

Genes (24): TLR3 TLR2 THTPA TIA1 TIE1 TIGIT THRAP3 THY1 TIMD4 TIMM8A TIMM10 THPO THSD1 TJP3 TIMP2 TIMP3 TIMP1 TINAGL1 TK1 TIMP4 TJAP1 TLR1 TIGAR THOP1
Column: mmc1.pdf-129-THBS4

Genes (24): TNFRSF10C TMED1 TNFRSF10A TMPRSS15 TNFRSF11B TMED8 TMEM25 TMEM106A TMED10 TIPE2 TNF TMED4 TMEM132A TNC TMPRSS5 TMSB10 TMCO5A TMPRSS11B TNFAIP8 TNFRSF11A TNFAIP2 TNFRSF10B TMPRSS11D TMOD4
Column: mmc1.pdf-130-TLR4

Genes (24): TNNI3 TNFRSF4 TNFRSF13B TNFSF13B TNFSF13 TNFSF10 TNFSF14 TNFSF8 TNFRSF8 TNFRSF14 TNFRSF17 TNFRSF13C TNFRSF1A TNFSF11 TNR TNFRSF9 TNFRSF21 TNN TNFRSF19 TNIP1 TNFRSF6B TNPO1 TNFSF12 TNFRSF1B
Column: mmc1.pdf-131-TNFRSF12A

Genes (24): TOP2B TP73 TPR TP53I3 TPBGL TP53BP1 TPK1 TP53 TPMT TOP1 TOR1AIP1 TPPP2 TOP1MT TPSAB1 TPRKB TOMM20 TP53INP1 TPP1 TPSG1 TPPP3 TPM3 TPSD1 TPT1 TPD52L2
Column: mmc1.pdf-132-TNXB

Genes (24): TRIM26 TRPV3 TSPAN7 TRAF3IP2 TRIM5 TSLP TRIM40 TSPAN1 TSC1 TRAF3 TREH TSHB TREML2 TRIAP1 TRIM21 TSNAX TRIM25 TRDMT1 TRIM24 TSPAN15 TRIM58 TREML1 TREM2 TSC22D1
Column: mmc1.pdf-133-TRAF2

Genes (24): TXNDC5 UBE2Z TYRP1 TXNRD1 TSPYL1 TTR UBE2B TTF2 UBQLN3 TXNL1 TXN TST TWF2 UBXN1 TXLNA TYMP TTN TXNDC9 UBAC1 TYRO3 UBE2L6 TXK TUBB3 TXNDC15
Column: mmc1.pdf-134-TSPAN8

Genes (24): UPK3A UNC5D VAT1 UROD USP25 USP28 VASH1 UNG UXS1 USP8 UNC79 UGDH USO1 VAMP8 USP47 UPB1 VAMP5 UMOD UPK3BL1 VASN VASP UROS UHRF2 ULBP2
Column: mmc1.pdf-135-UFD1

Genes (24): VSNL1 VEGFC VIPR1 VCAN VSIG10 VCPKMT VMO1 VPS4B VSIR VNN1 VEGFD VSIG2 VIT VGF VEGFB VPS53 VNN2 VPS37A VCAM1 VEGFA VPS28 VSIG10L VSIG4 VIM
Column: mmc1.pdf-136-VAV3

Genes (24): WFIKKN2 VTCN1 VSTM2L WFDC2 WFDC12 WASHC3 VWA5A WASF1 VTA1 WFDC1 WARS1 WIF1 VSTM2B WAS VWF WASF3 VWC2L VWA1 WNT9A WFIKKN1 VWC2 VTI1A WASL WDR46
Column: mmc1.pdf-137-VSTM1

Genes (24): XRCC4 YAP1 ZCCHC8 ZNF75D ZBTB16 XG YY1 ZNF830 ZBP1 XPNPEP2 YJU2 YES1 ZNF174 ZBTB17 ZNRF4 XCL1 YTHDF3 YOD1 ZHX2 YARS1 ZNRD2 ZFYVE19 YWHAQ XIAP
Column: mmc1.pdf-138-WWP2

Genes (21): ACVRL1 ACAA1 ADAM8 ADA ABL1 ADAM12 AARSD1 ADA2 ABHD14B ACP6 ACE2 ACTA2 ABRAXAS2 ADAM22 AAMDC ACP5 A1BG ADAMTS15 ACY1 ACYP1 ACOT13
Column: mmc1.pdf-139-Unnamed_0

Genes (24): ADH1B AIF1 ADGRF5 AFM ADM AKT1S1 ADGRG2 ADD1 ADH4 AGRN ADIPOQ ADGRE1 ADAMTSL2 AGXT AIFM1 ADAMTS8 AK1 AHSG ADGRG1 AHNAK AHSA1 AK2 AKR1B1 AHCY
Column: mmc1.pdf-140-ADAMTS16

Genes (24): ANXA2 APCS ANXA11 APOF AOC3 APBB1IP AP2B1 AP1G2 ANXA3 AMBP AMOTL2 APLP1 AP3B1 APOM APPL2 APP ANGPTL2 AMOT ARAF ANGPTL4 APEX1 ANXA4 APOD ANG
Column: mmc1.pdf-141-ALDH1A1

Genes (24): AZI2 AXIN1 ASGR2 ATXN2L ATP6V1G1 ASPSCR1 ASAH1 ARHGAP45 ATRN ATRAID ARHGEF10 ATP5IF1 ARHGEF1 AZU1 ATG16L1 ATOX1 ARSB ATXN3 ARF6 ASGR1 ARHGEF12 ARSA ATP6AP2 ATG4A
Column: mmc1.pdf-142-AREG

Genes (24): B4GAT1 BNIP3L BCAN BMPER BANK1 BID BAG4 BIRC2 BDNF BAX BECN1 BGLAP BIN2 BAMBI BCR BAIAP2 BCHE BACH1 BAG3 BLOC1S3 BLMH BCL2L1 BACC1 B4GALT1
Column: mmc1.pdf-143-B2M

Genes (23): CA14 BTN2A1 C19orf12 BSG BTN3A2 BOLA1 C1S C3 BST2 C1RL CA6 BRAP CA13 C1R CA2 CA9 BRK1 CA5A CA3 C2 CACYBP CACNB3 BPIFB2
Column: mmc1.pdf-144-BOC

Genes (24): CCL16 CAMKK1 CASP3 CCL18 CANT1 CALCOCO1 CCL20 CAPG CCL21 CASP10 CASP7 CCL17 CCL19 CCL15 CASP2 CALCOCO2 CAMSAP1 CASC3 CCER2 CCL14 CCL13 CC2D1A CCDC80 CALCA
Column: mmc1.pdf-145-CALB2

Genes (24): CCN5 CD164 CCL3 CCN4 CCL8 CCL26 CCL5 CCL7 CD244 CD163 CD28 CD300C CD300A CD27 CD22 CD274 CCL23 CD2AP CCN3 CD300E CD160 CCT5 CCN2 CCL4
Column: mmc1.pdf-146-CCL22

Genes (24): CD84 CD302 CDC27 CD48 CDC26 CD46 CD74 CD72 CD80 CD79B CD83 CD38 CD59 CD8A CD55 CD5 CD7 CD4 CD36 CD99 CD63 CD69 CD40 CD99L2
Column: mmc1.pdf-147-CD300LF

Genes (24): CETN3 CDNF CERT1 CEBPA CES1 CFD CDHR5 CEACAM8 CFH CELSR2 CEP170 CDH17 CDH2 CEP43 CDH3 CFC1 CDC42BPB CDCP1 CDHR2 CEP20 CFB CETN2 CDKN1A CEP85
Column: mmc1.pdf-148-CDC37

Genes (24): CHRDL1 CLEC4A CLEC11A CFHR5 CGREF1 CKAP4 CHAC2 CIT CLEC4D CLEC5A CKB CILP CHCHD10 CIAPIN1 CFP CLEC1B CHI3L1 CLEC6A CIRBP CHMP1A CHMP6 CFI CLEC4G CHM
Column: mmc1.pdf-149-CFHR2

Genes (24): COCH CLPP CLTA CORO1A COL4A1 COMMD1 CLGN CNTN3 COL15A1 CLIP2 CNTN4 CNPY4 CLMP COL6A3 CNP COLEC12 COL18A1 CNTN1 COMT CNTN5 CNST CMIP CLSTN3 CMC1
Column: mmc1.pdf-150-CLEC7A

Genes (24): CRISP2 CRTAM CR1 CRHBP CPM CRACR2A CRYM CRKL CREG1 CSDE1 CSF3 CPXM2 CRLF1 CRELD2 CRYZL1 CPPED1 CRADD CRIP2 CRELD1 CSF1 CSF1R CRYBB1 CPB2 CPXM1
Column: mmc1.pdf-151-COX5B

Genes (24): CYB5R2 DAAM1 CXCL9 CXCL16 CST7 CXCL10 CTBS DAB2 CXCL3 CXADR CXCL11 CXCL1 CTSD CTSZ CSTB CTSO CTHRC1 CTSS CWC15 CTF1 CXCL17 CST3 CXCL6 CXCL13
Column: mmc1.pdf-152-CSF3R

Genes (22): DDC DKK4 DCTN6 DGKA DLG4 DFFA DECR1 DNAJA2 DLL1 DBNL DDAH1 DMD DCTD DBI DDHD2 DCTN1 DLK1 DIABLO DKK1 DCXR DDT DBN1
Column: mmc1.pdf-153-DAG1

Genes (24): DUT DOK2 DXO DPY30 DSC2 DTX3 DNAJB2 DNAJB14 DTYMK DNAJC6 DTD1 DRG2 DNM3 DNPH1 DTNB DPP7 DNAJB6 DOK1 DSG2 DNAJC21 DNAJC9 DNMBP DPT DPP6
Column: mmc1.pdf-154-DNAJB1

Genes (24): EIF2AK2 EIF4EBP1 EIF2S2 EGFL7 ECHS1 EGF EFCAB14 EDN1 ECI2 EHD3 EGFR EDA2R ECHDC3 EIF4B EEF1D EBAG9 EHBP1 EFNA4 DRC8 EGLN1 EFNA1 EFEMP1 EIF4E EIF4G1
Column: mmc1.pdf-155-DYNLT1

Genes (24): ERMAP ERP29 EPHA1 EPHB4 EVI5 ERBB4 ELN ENO2 ESAM ELOA ENO1 ELOB ERP44 ELAC1 EREG ENTR1 EPHB6 ESYT2 ENPP6 ENAH ERN1 EPHA2 ERBIN ERI1
Column: mmc1.pdf-156-EIF4G3

Genes (24): FCAR FABP4 F2R FCRL5 F10 FBLN2 FCN1 FCAMR FCER2 FAM13A FABP5 FAM20A FAM3C FADD F7 F11R FABP3 F9 FABP1 ARB2A FAS FCRL1 FARSA FETUB
Column: mmc1.pdf-157-EZR

Genes (24): FOXO1 FGF2 FGFBP3 FNTA FST FHIT FGF23 FGF21 FGD3 FGR FIS1 FMNL1 FGFR2 FSTL3 FOXO3 FKBP5 FKBP4 FLI1 FSTL1 FKBPL FRZB FKBP14 FN1 FNDC1
Column: mmc1.pdf-158-FGA

Genes (24): GAPDH GH1 GCNT1 GCC1 GATD3 FUOM GFRA1 GGT1 GGH GCHFR GGCT GADD45GIP1 GGACT FURIN GDF15 GHRL GFER GBP1 GHR FUS FXN FXYD5 FYB1 GDNF
Column: mmc1.pdf-159-FTCD

Genes (24): GPR37 GIT1 GP1BA GLRX5 GLB1 GIPC2 GPKOW GMFG GLA GIMAP8 GOLGA3 GLRX GPI GMPR2 GPD1 GPC1 GP6 GOPC GORASP2 GLO1 GLOD4 GRAP2 GOLM2 GM2A
Column: mmc1.pdf-160-GIGYF2

Genes (24): GYS1 GTPBP2 HEG1 GSTA1 GSR GUSB HCLS1 HDDC2 HGS HARS1 GZMA GRPEL1 GRN HAO1 GRSF1 HDGFL2 HEXIM1 GSTA3 GUCA2A HAVCR2 HHEX HAVCR1 HBEGF HGF
Column: mmc1.pdf-161-GRHPR

Genes (24): IDUA IFNGR1 HSPG2 HSDL2 ICA1 IDO1 HNRNPUL1 HNRNPK HMOX2 HPCAL1 HTRA2 HJV HSPB1 HNMT HS1BP3 HSPB6 HMGCL HPSE HLA-E IFI30 ICAM1 HYOU1 HSPA2 HSPA1A
Column: mmc1.pdf-162-HIP1R

Genes (22): IL18 IL17C IL12RB1 IGSF8 IGF2R IL16 IGFBP6 IL18BP IL13RA1 IGFBPL1 IFNLR1 IGBP1 IL12B IGSF9 IGFBP4 IL15 IGFBP1 IGFBP7 IGSF3 IKBKG IGFBP2 IL10RB
Column: mmc1.pdf-163-IFNGR2

Genes (24): INPPL1 ITGA11 IQGAP2 INHBC IRAK4 ITGB1BP2 IPCEF1 ITGAV ILKAP IRAK1 IMPACT IL1B IL6 INPP5D INHBB IST1 ITGA5 IL7 IL1RN ISM1 IL1RAP IL19 IL2RA IMMT
Column: mmc1.pdf-164-IL18R1

Genes (24): ITPA JPT2 KIT L3HYPDH KRT5 KRT18 KLRB1 KLK11 JAM2 KHK ITIH4 KLRD1 KLK7 KRT8 KLK8 KIFBP JAM3 KAZN KCTD5 KLF4 KYNU KLRK1 JUN LACTB2
Column: mmc1.pdf-165-ITGBL1

Genes (23): LDLR LEPR LGALS9 LEP LAT LARP1 LCP1 LAP3 LBR LCAT LGALS1 LGALS3BP LBP LAMA4 LILRA5 LGMN LGALS8 LAMP3 LCN2 LETM1 LATS1 LAT2 LHPP
Column: mmc1.pdf-166-LAIR1

Genes (24): LRRC59 LRIG1 LY6D LRP11 MANF LMNB2 LILRB4 MAD1L1 LRRFIP1 MAMDC2 LTA LRRC25 LTBR LRCH4 LTBP3 MAN2B2 LRIG3 LY96 LZTFL1 LSP1 LYN LPCAT2 LILRB2 LONP1
Column: mmc1.pdf-167-LILRB1

Genes (24): MESD MCAM MDK MCFD2 MEP1A MAPK9 MDH1 MAP2K6 MARS1 MAP3K5 MAP2K1 MAVS MECR METAP1D MASP1 MCEMP1 MB MATN2 MAP4K5 MED18 MAX MEGF9 METAP2 MET
Column: mmc1.pdf-168-MAP2

Genes (24): MTIF3 MPIG6B MIF MPHOSPH8 MMP9 MSRA MRI1 MOCS2 MMP7 MINK1 MMP8 MRC1 MSR1 MITD1 MIA MPI MGLL MNDA MTHFSD MMP12 MGMT MME MPO MTDH
Column: mmc1.pdf-169-MFAP5

Genes (24): NBN NCF2 MXRA8 MYH9 MTSS2 NDUFB7 NCAM2 NECTIN4 NBL1 NECTIN2 NACC1 MYCBP2 NAMPT NAA80 NAGK NCAN MZB1 NCK2 MUC13 MVK MTUS1 MYDGF NCR1 NADK
Column: mmc1.pdf-170-MTSS1

Genes (24): NFATC1 NPL NFATC3 NPDC1 NPPC NME3 NMI NHLRC3 NMNAT1 NPC2 NRGN NFE2 NGRN NFKBIE NFU1 NOS3 NFX1 NOMO1 NMT1 NID1 NOS1 NIT1 NIT2 NFKB1
Column: mmc1.pdf-171-NELL1

Genes (24): OCLN OSCAR NUDT5 OMG NUCB2 OPLAH NT5E OTUD6B NTF3 OPHN1 NUMB OGN OLR1 ORM1 OSM NUDC NTRK3 OGA OGFR NUDT16 NT5C1A NUB1 OTUD7B NT5C
Column: mmc1.pdf-172-NSFL1C

Genes (24): PAGR1 PALM PDAP1 PBXIP1 PAG1 PCBD1 PAXX PCBP2 PDE5A PARP1 PCDH9 PAMR1 PARK7 PDCD1 PALM2AKAP2 PADI4 PAK4 PCYT2 P4HB PCSK9 PBLD PDGFA PACS2 PDCD5
Column: mmc1.pdf-173-OXT

Genes (24): PI3 PIKFYVE PDZD2 PDGFC PGLYRP1 PKD2 PDIA4 PHLDB1 PDLIM7 PDIA3 PHACTR2 PENK PILRB PGF PECAM1 PLA2G15 PIGR PDZK1 PEBP1 PIK3IP1 PHOSPHO1 PILRA PGD PIBF1
Column: mmc1.pdf-174-PDGFB

Genes (24): PLSCR3 PLPBP PLIN3 PLXNA4 PLAUR PPCDC PLEKHO1 PNMA1 PPP1CC PLA2G4A PLCB2 PON2 POLR2F PLTP PLXNB3 PPP1R12A PPL PPP1R2 PPM1F PLIN1 PLAT PPIB PPP1R14A PON3
Column: mmc1.pdf-175-PLA2G2A

Genes (24): PRKRA PRSS8 PRCP PRTN3 PRTFDC1 PSAP PSIP1 PRTG PPP2R5A PRELP PRKAR1A PSMG3 PRKG1 PRG2 PSMD9 PROK1 PRAP1 PPP3R1 PSME1 PRKAB1 PRDX3 PRDX5 PRKAR2A PSME2
Column: mmc1.pdf-176-PPP1R9B

Genes (24): PZP RBKS RAB44 RASSF2 PXN RAB2B PTN RABGAP1L PTPN1 PTP4A3 PTRHD1 QPCT RARRES2 RAB27B RALY PTPRC PTPN6 RABEP1 RBFOX3 QDPR RAB11FIP3 PTGES2 RAB10 PTS
Column: mmc1.pdf-177-PTGDS

Genes (24): RILP RBP7 RNASET2 RCC1 REG3A RIDA RBP5 RETN RNASE3 RFC4 RNASE1 REG4 REN RET REEP4 RNASEH2A RGMB RNASE6 RGS10 RELT RNASE4 RBPMS2 RHOC RGCC
Column: mmc1.pdf-178-RBM17

Genes (24): ROBO1 RSPO3 SCGB3A2 S100A11 SBSN RPL14 RTN4R RRM2 RSPO1 RTN4IP1 SCARF1 S100A12 SCARA5 RNF41 S100A4 SCARB2 RP2 RWDD1 RPE C1orf116 SCAMP3 SATB1 RRM2B SAMD9L
Column: mmc1.pdf-179-RNF149

Genes (24): SERPINB8 SELP SCRG1 SEPTIN8 SERPINA7 SERPIND1 SDC1 SCPEP1 SEMA3F SERPINB1 SDCCAG8 SERPINA3 SEL1L SERPINA1 SERPINA5 SCN4B SEC31A SELENOP SERPINE1 SEMA4D SERPINA6 SERPINB6 SERPINB9 SELE
Column: mmc1.pdf-180-SCLY

Genes (24): SHISA5 SIAE SH2B3 SFRP1 SIGLEC7 SLA2 SIGLEC1 SLAMF6 SHBG SERPINF1 SHMT1 SIRPB1 SIGLEC10 SETMAR SIT1 SGSH SKAP2 SERPINH1 SIRT2 SIGLEC8 SKAP1 SLAMF8 SFRP4 SIGLEC6
Column: mmc1.pdf-181-SERPINE2

Genes (24): SMS SMNDC1 SMAD5 NHERF1 SLIT2 SMTN SNAP23 SMAD1 SLMAP SNCA SLURP1 SLITRK2 SNAP29 SNCG SMOC2 SNX5 SNX15 SMPD1 SMAD2 SMOC1 SNRPB2 SLC39A5 SNX9 SNAPIN
Column: mmc1.pdf-182-SLC27A4

Genes (24): SORCS2 STAB2 SOST SPINK6 SSC4D SPART ST6GAL1 SSNA1 SRP14 ST3GAL1 ST13 SORD SRPK2 SPINK2 SOX9 SPRY2 SPRR3 SPINT1 SPON1 SPINT2 SRC SORT1 SSC5D SPON2
Column: mmc1.pdf-183-SOD1

Genes (24): STX6 STIP1 STK4 STXBP1 STC1 SUOX TADA3 SUSD1 STC2 STX7 SYTL4 STAT5B STX8 SUMF2 SWAP70 SUGP1 SULT2A1 STK24 SYAP1 STX4 STAT2 STK11 SUGT1 STX16
Column: mmc1.pdf-184-STAMBP

Genes (24): TCL1A TALDO1 TCTN3 TGFA TCOF1 TCN1 TDRKH TANK TBC1D5 TGFBR2 TAX1BP1 TBC1D23 TARBP2 TFPI2 TGFB1 TBCC TFF3 TBCB TDP1 TBC1D17 TBCA TF TFF1 TBL1X
Column: mmc1.pdf-185-TAFA5

Genes (24): TNFAIP2 THBS4 TMEM106A TMPRSS11D THOP1 TIMP4 TIGIT TMSB10 TIGAR TJAP1 TIMP1 TNFRSF10A TNF TIMM10 THPO THBD TIMP3 THBS2 THY1 TIMD4 TIA1 THTPA TMED8 TIPE2
Column: mmc1.pdf-186-TGOLN2

Genes (24): TP53 TNFSF14 TNFRSF10C TNFSF13B TNIP1 TP53I3 TOR1AIP1 TNFRSF13C TOP2B TNFRSF9 TNFRSF11B TNFRSF12A TOMM20 TNFRSF14 TNFRSF1B TNFRSF1A TNFRSF6B TNFRSF11A TNFRSF19 TNFSF8 TNFRSF13B TNFRSF17 TNFRSF4 TNFRSF8
Column: mmc1.pdf-187-TNFRSF10B

Genes (24): TXLNA TTF2 TRIM21 TWF2 TREML1 UBE2L6 TRIM58 TXN TPR TXNRD1 UMOD TPP1 TSPYL1 UBXN1 TREM2 TREML2 TXNDC5 ULBP2 TYMP TXNDC15 TPK1 TRIAP1 TRIM25 UFD1
Column: mmc1.pdf-188-TPD52L2

Genes (24): VAMP5 VEGFC VSNL1 VMO1 USO1 VEGFA VPS4B VASH1 VIT USP25 USP8 VCAM1 VASP UPB1 VSIR VAV3 UROD VSIG4 VPS37A VAMP8 VEGFB USP28 VPS53 VNN1
Column: mmc1.pdf-189-UNC79

Genes (24): WDR46 WWP2 YES1 ZBTB16 VWA1 ZBP1 XRCC4 WFIKKN2 XG YARS1 VTA1 YTHDF3 WASHC3 WARS1 VWC2 WNT9A YWHAQ WFDC2 XCL1 YOD1 VTI1A WFDC12 YJU2 YAP1
Column: mmc1.pdf-190-VSTM1

Paper: PMC12615346 (part 2 of 2)
